Paper: PMC4250419
Gene lists read by software from the paper's tables and supplementary files (Rummagene). Names were converted to human gene symbols, whatever the organism studied; row order is not kept.

Column: v1.xml-Table_1-Methylated_DNA
Genes (21): SLC19A3, ADAM23, APC, GSTP1, DLEC1, MLH1, CDH1, DAPK1, HLTF, MLF1, GDNF, KCNA4, TIMP3, CYP26B1, PRDM5, SULF1, MRPL28, SFRP2, RASSF1, RUNX3, TFPI2

Column: v1.xml-Table_2-Methylated_DNA
Genes (16): PGR, NDRG4, ALX4, NGFR, ITGA4, SFRP5, SEPTIN9, RASSF2, FBN1, TMEFF2, OSMR, GATA4, SFRP2, HIC1, NEUROG1, MGMT
